Paper: PMC11148107 (part 1 of 3)
Gene lists read by software from the paper's tables and supplementary files (Rummagene). Names were converted to human gene symbols, whatever the organism studied; row order is not kept.

Column: 44320_2024_37_MOESM3_ESM.xlsx-Single-dose_LiP-genes
Genes (6): ATP6V1A, CDC5L, CPSF2, PSMA5, PSMC1, RRP9

Column: 44320_2024_37_MOESM4_ESM.xlsx-Dose-response_LiP-genes
Genes (163): ABCD3, ADAR, ADCY8, AGK, AHNAK, AKAP12, ANXA6, ARL8A, ATP5F1B, ATP5ME, C8orf33, CALML3, CAMK2G, CARD19, CCDC124, CCDC51, CDC5L, CDK5RAP3, CHLSN, CKMT1A, COL14A1, COMT, COMTD1, DHX9, DICER1, DSP, DTYMK, DYNC1H1, EEF1A2, EIF2A, EIF2AK2, EIF2B4, EIF3D, EIF4A3, ELAC2, EMC4, ENAH, EPHA2, EXOSC10, FASN, FCHO2, FDFT1, FLNB, FTSJ3, FXR1, FXR2, GARS1, GNL2, H1-0, H1-10, HDGFL2, HINT2, HLTF, HNRNPL, HNRNPM, HNRNPU, HSP90B1, HSPD1, HUWE1, IGF2BP1, IGF2BP2, IK, ILF3, IMMT, IPO9, KDSR, LARP4, LARP4B, LAS1L, LIN28B, LMNB1, LYAR, MAP2K1, MCM5, MCM7, MFN1, MTNAP1, MYBBP1A, MYO1B, NOP16, NTHL1, NUP155, NUP205, NUSAP1, OSBPL3, P3H1, PA2G4, PAICS, PARP1, PDHA1, PFKP, PHF3, PNN, PNPO, POMGNT2, PRDX3, PRKAR2A, PRKDC, PRPF3, PRPF6, PRPS2, PSAT1, PSMD2, PSMD3, PSMD4, PTK7, PTMA, PXMP4, RAB21, RABL3, RANBP2, RBM28, RBMX, REXO4, RNPEP, RPL12, RPL13A, RPL6, RPL7A, RPLP2, RPS23, RPS3A, RPS5, RPS6, RPSA, RRP1B, RSL1D1, RTCA, RUVBL2, SAFB2, SCARB1, SCARB2, SFXN1, SMARCA5, SNRPA1, SON, SORD, SRRM2, SRSF1, STRBP, STUB1, STX17, STX18, SUPV3L1, TACO1, TCEA1, TCERG1, TECR, TFB2M, TFRC, TIMM21, TKT, TNC, TOMM70, TRMT2A, TUBB, TUFM, TXLNA, TXNDC12, TXNRD2, UPF3B, ZDHHC3, ZNF326

Column: 44320_2024_37_MOESM4_ESM.xlsx-CaM-motifs-genes
Genes (56): ABCD3, ADCY8, ANXA6, ARL8A, ATP5F1B, CALML3, CCDC51, CHLSN, CKMT1A, COL14A1, COMT, COMTD1, DICER1, DYNC1H1, EIF2A, EIF3D, ELAC2, ENAH, EPHA2, FLNB, H1-10, HLTF, HNRNPL, HSPD1, IGF2BP1, IGF2BP2, ILF3, KDSR, LARP4, LYAR, MCM5, NUSAP1, PA2G4, PRDX3, PRPF6, PSAT1, RAB21, RPL12, RPL7A, RPS6, RPSA, RRP1B, RUVBL2, SCARB2, SNRPA1, SON, SUPV3L1, TECR, TKT, TNC, TOMM70, TRMT2A, TUBB, TUFM, TXLNA, TXNRD2

Column: 44320_2024_37_MOESM4_ESM.xlsx-CaM-motifs_Proteins-genes
Genes (162): ABCD3, ADAR, AGK, AHNAK, AKAP12, ANXA6, ARL8A, ATP5F1B, ATP5ME, C8orf33, CALML3, CAMK2G, CARD19, CCDC124, CCDC51, CDC5L, CDK5RAP3, CHLSN, CKMT1A, COL14A1, COMT, COMTD1, DHX9, DICER1, DSP, DTYMK, DYNC1H1, EEF1A2, EIF2A, EIF2AK2, EIF2B4, EIF3D, EIF4A3, ELAC2, EMC4, ENAH, EPHA2, EXOSC10, FASN, FCHO2, FDFT1, FLNB, FTSJ3, FXR1, FXR2, GARS1, GNL2, H1-0, H1-10, HDGFL2, HINT2, HLTF, HNRNPL, HNRNPM, HNRNPU, HSP90B1, HSPD1, HUWE1, IGF2BP1, IGF2BP2, IK, ILF3, IMMT, IPO9, KDSR, LARP4, LARP4B, LAS1L, LIN28B, LMNB1, LYAR, MAP2K1, MCM5, MCM7, MFN1, MTNAP1, MYBBP1A, MYO1B, NOP16, NTHL1, NUP155, NUP205, NUSAP1, OSBPL3, P3H1, PA2G4, PAICS, PARP1, PDHA1, PFKP, PHF3, PNN, PNPO, POMGNT2, PRDX3, PRKAR2A, PRKDC, PRPF3, PRPF6, PRPS2, PSAT1, PSMD2, PSMD3, PSMD4, PTK7, PTMA, PXMP4, RAB21, RABL3, RANBP2, RBM28, RBMX, REXO4, RNPEP, RPL12, RPL13A, RPL6, RPL7A, RPLP2, RPS23, RPS3A, RPS5, RPS6, RPSA, RRP1B, RSL1D1, RTCA, RUVBL2, SAFB2, SCARB1, SCARB2, SFXN1, SMARCA5, SNRPA1, SON, SORD, SRRM2, SRSF1, STRBP, STUB1, STX17, STX18, SUPV3L1, TACO1, TCEA1, TCERG1, TECR, TFB2M, TFRC, TIMM21, TKT, TNC, TOMM70, TRMT2A, TUBB, TUFM, TXLNA, TXNDC12, TXNRD2, UPF3B, ZDHHC3, ZNF326

Column: 44320_2024_37_MOESM4_ESM.xlsx-Sequence_Coverage-genes
Genes (1476): AAAS, AARS1, AASS, ABCB10, ABCB7, ABCD3, ABCE1, ABCF1, ABCF2, ACAA1, ACAD11, ACAD9, ACADM, ACADVL, ACBD3, ACBD5, ACIN1, ACLY, ACOX1, ACP1, ACSL3, ACTG1, ACTL6A, ACTN1, ACTN4, ACTR1B, ACTR2, ACTR3, ADA, ADAM9, ADAMTS1, ADAR, ADCY8, ADD1, ADI1, ADK, ADPGK, ADRM1, AFDN, AFG3L2, AGFG1, AGK, AGPAT1, AGPS, AHCYL1, AHNAK, AIF1L, AIFM1, AIMP1, AIMP2, AIP, AK2, AKAP12, AKAP13, AKR1A1, ALDH16A1, ALDH18A1, ALDH3A2, ALDOA, ALYREF, ANK2, ANK3, ANKRD17, ANXA1, ANXA11, ANXA2, ANXA3, ANXA4, ANXA5, ANXA6, ANXA7, AP1B1, AP1G1, AP1M1, AP1S2, AP2A1, AP2A2, AP2B1, AP2M1, AP3B1, AP3D1, AP3M1, AP3S1, APEH, API5, APMAP, APOE, APOO, APOOL, APP, APPL1, ARAP1, ARCN1, ARF1, ARF4, ARF5, ARFGAP1, ARFIP1, ARHGAP1, ARHGAP17, ARHGDIA, ARHGEF2, ARL3, ARL6IP1, ARL8A, ARL8B, ARMC1, ARMC8, ARPC2, ARPC3, ASCC3, ASPH, ASPSCR1, ASS1, ATAD1, ATAD3A, ATG5, ATIC, ATP13A1, ATP1A1, ATP1B3, ATP2A2, ATP2B1, ATP2B4, ATP5F1A, ATP5F1B, ATP5F1C, ATP5F1D, ATP5ME, ATP5MF, ATP5MG, ATP5MJ, ATP5MK, ATP5PB, ATP5PD, ATP5PF, ATP5PO, ATP6AP2, ATP6V0A1, ATP6V0D1, ATP6V1A, ATP6V1B2, ATP6V1C1, ATP6V1D, ATP6V1E1, ATP6V1F, ATP6V1G1, ATP6V1H, ATXN10, ATXN2, ATXN2L, AUP1, B2M, BAG3, BAG6, BAIAP2, BAIAP2L1, BASP1, BAX, BCAP31, BCL2L13, BCS1L, BID, BIRC6, BLOC1S2, BLVRB, BROX, BSG, BYSL, BZW1, BZW2, C1QBP, CA2, CAB39, CAD, CALD1, CALR, CALU, CAMK2D, CAND1, CANX, CAP1, CAP2, CAPN1, CAPN2, CAPNS1, CAPRIN1, CAPZA2, CAPZB, CASK, CASP3, CAST, CAT, CBFB, CBX3, CC2D1A, CCDC124, CCDC134, CCDC25, CCDC47, CCDC51, CCNB1, CD276, CD2AP, CD55, CD59, CD81, CD9, CDC42, CDC5L, CDK1, CDK4, CDK5RAP3, CDK9, CDV3, CFL1, CHCHD1, CHCHD2, CHCHD3, CHCHD4, CHCHD6, CHD1L, CHD4, CHID1, CHMP2A, CHMP4B, CHMP5, CHP1, CIAPIN1, CISD1, CISD2, CKAP4, CKAP5, CKMT1A, CLASP1, CLASP2, CLIC1, CLIC4, CLINT1, CLIP1, CLNS1A, CLPX, CLTA, CLTB, CLTC, CLU, CMAS, CNOT1, CNOT10, CNOT2, CNOT9, CNP, COA6, COA7, COASY, COG2, COL2A1, COL6A1, COLGALT1, COMT, COMTD1, COPA, COPB1, COPB2, COPE, COPG1, COPG2, COPZ1, COQ6, COQ8A, COQ9, CORO1B, CORO1C, CORO7, COTL1, COX17, COX4I1, COX5A, COX5B, COX6B1, COX6C, COX7A2, COX7B, COX7C, COXFA4, CPD, CPE, CPNE1, CPNE3, CPOX, CPPED1, CPS1, CPSF6, CPSF7, CPT2, CRK, CRKL, CRLF3, CSDE1, CSE1L, CSK, CSNK2A1, CSNK2A2, CSTF2T, CTNNBL1, CTNND1, CTPS1, CTSA, CTSB, CTSC, CTSD, CTSL, CTTN, CUL1, CUL3, CUTA, CXADR, CYB5A, CYB5B, CYB5R1, CYB5R3, CYC1, CYCS, CYFIP2, CYRIB, DAP3, DARS1, DBN1, DBNL, DCP1A, DCTN1, DCTN2, DCXR, DDOST, DDRGK1, DDX1, DDX17, DDX18, DDX19A, DDX20, DDX21, DDX39A, DDX3X, DDX42, DDX46, DDX5, DDX55, DDX6, DFFA, DHCR7, DHODH, DHRS4, DHRS7, DHRS7B, DHX38, DHX9, DIABLO, DIAPH1, DIS3, DLAT, DLG1, DLG3, DLST, DNAJA1, DNAJA2, DNAJA3, DNAJB11, DNAJB4, DNAJC10, DNAJC11, DNAJC19, DNAJC2, DNAJC5, DNAJC7, DNAJC9, DNM1L, DNM2, DPM1, DPYSL2, DRG1, DRG2, DSP, DVL2, DYNC1H1, DYNC1LI1, DYNC1LI2, DYNLL1, DYNLL2, DYNLRB1, ECH1, ECI2, ECPAS, EDC3, EDC4, EEA1, EEF1A1, EEF1A2, EEF1G, EEF2, EFHD2, EFTUD2, EHD4, EIF2AK2, EIF2B1, EIF2S1, EIF3A, EIF3D, EIF3E, EIF3F, EIF3H, EIF3K, EIF3L, EIF4A1, EIF4A3, EIF4G1, EIF4G2, EIF4H, EIF5, EIF5A, ELAVL1, EMC1, EMC10, EMC2, EMC6, EMC7, EMD, EML4, ENAH, ENO1, ENO2, ENPP4, EPB41, EPB41L2, EPN1, EPPK1, EPRS1, EPS15, EPS15L1, ERLIN1, ERLIN2, ERO1A, ERO1B, ERP29, ERP44, ESYT1, ESYT2, ETFDH, EWSR1, EXOC1, EXOC2, EXOC3, EXOC4, EXOC7, EXOC8, EXOSC10, EXOSC4, EXOSC8, EZR, FAM120A, FAM162A, FANCI, FARP1, FARSA, FARSB, FASN, FBL, FDXR, FECH, FEN1, FHIT, FHL1, FKBP10, FKBP15, FKBP1A, FKBP2, FKBP5, FKBP8, FLAD1, FLNA, FLNB, FLNC, FLOT1, FLOT2, FMR1, FNTA, FSCN1, FTL, FTO, FUBP3, FXR1, FXR2, FYCO1, G6PD, GAA, GABARAPL2, GADD45GIP1, GALK1, GANAB, GAPDH, GAPVD1, GBA1, GCA, GCN1, GDI2, GEMIN4, GEMIN5, GET3, GIGYF2, GIT1, GK, GLB1, GLDC, GLO1, GLUL, GNB1, GNB2, GNG10, GNG12, GNG5, GNL3, GNPNAT1, GOLIM4, GOLT1B, GORASP2, GOT2, GPD1L, GPD2, GPHN, GPI, GRB2, GRN, GRPEL1, GSN, GSR, GSTK1, GTF2F1, GTF2I, GTF3C1, GTF3C3, GTPBP1, GTPBP4, GUSB, GXYLT1, GYS1, H4C1, HACD3, HACL1, HACL2, HADHA, HADHB, HAX1, HBS1L, HCCS, HCFC1, HDHD3, HDLBP, HEATR1, HEXA, HEXB, HGS, HINT1, HINT2, HIP1R, HK1, HLA-A, HMOX2, HNRNPA1, HNRNPA2B1, HNRNPC, HNRNPF, HNRNPH1, HNRNPH2, HNRNPK, HNRNPL, HNRNPLL, HNRNPM, HNRNPU, HNRNPUL2, HSD17B10, HSD17B12, HSD17B4, HSD17B8, HSDL2, HSP90AA1, HSP90AB1, HSP90B1, HSPA14, HSPA1L, HSPA5, HSPA6, HSPA8, HSPA9, HSPD1, HSPE1, HTRA2, HTT, HUWE1, HYCC1, HYOU1, IARS1, IDE, IFT27, IGF2R, IKBIP, ILF2, ILF3, IMMT, IMPDH2, IPO4, IPO5, IPO7, IPO9, IQGAP1, IRAK1, IST1, ITGB1, ITPA, ITPR3, ITSN1, JPT1, JPT2, KARS1, KATNB1, KCTD12, KGD4, KHDRBS1, KHSRP, KIAA2013, KIF11, KIF2A, KIF2C, KIF5B, KIFC1, KLC1, KPNA2, KPNA4, KPNA6, KPNB1, KRR1, KTN1, L2HGDH, LAMB1, LAMC1, LAMP1, LAMP2, LAMTOR1, LAMTOR3, LAMTOR5, LANCL1, LARP1, LARP4, LARS1, LDHA, LDHB, LETM1, LGALS3BP, LIG1, LIMA1, LIMS1, LIN7C, LLGL1, LMAN1, LMAN2, LMNB1, LONP1, LPCAT1, LPP, LRBA, LRPAP1, LRPPRC, LRRC1, LRRC40, LRRC57, LRRC59, LRRFIP1, LSM4, LYPLA1, LYRM7, M6PR, MACF1, MAEA, MAGED2, MAIP1, MAN2B1, MAP1B, MAP2K1, MAP2K2, MAP7, MAPK1, MAPK3, MAPRE1, MARCKS, MARCKSL1, MARS1, MATR3, MCFD2, MCM3, MCM4, MCM5, MCM7, MCU, MDH2, MDN1, ME2, MEAK7, MESD, METAP2, MFGE8, MGARP, MGAT5, MGST3, MIA3, MICALL1, MICOS13, MIEN1, MIF, MIX23, MLEC, MMGT1, MMS19, MOGS, MON2, MPDU1, MRPL1, MRPL10, MRPL11, MRPL12, MRPL13, MRPL14, MRPL15, MRPL16, MRPL17, MRPL19, MRPL2, MRPL20, MRPL21, MRPL23, MRPL28, MRPL30, MRPL32, MRPL34, MRPL38, MRPL39, MRPL4, MRPL40, MRPL41, MRPL43, MRPL44, MRPL45, MRPL46, MRPL47, MRPL48, MRPL49, MRPL50, MRPL53, MRPL57, MRPL58, MRPL9, MRPS10, MRPS11, MRPS12, MRPS14, MRPS15, MRPS16, MRPS17, MRPS18A, MRPS18B, MRPS18C, MRPS2, MRPS22, MRPS23, MRPS25, MRPS26, MRPS27, MRPS28, MRPS30, MRPS31, MRPS33, MRPS34, MRPS35, MRPS5, MRPS6, MRPS7, MRPS9, MSH2, MSH6, MSI2, MSN, MT-ATP8, MT-CO2, MTA1, MTARC1, MTCH1, MTCH2, MTDH, MTHFD1, MTHFD1L, MTMR1, MTOR, MTPAP, MTX1, MTX2, MXRA7, MYBBP1A, MYH14, MYH9, MYL6, MYO18A, MYO1B, MYO1C, MYO1D, MYO1E, MYO5A, MYO6, NAA10, NAA15, NAAA, NAE1, NAP1L1, NAPA, NAT10, NCAPD2, NCAPG, NCAPH, NCDN, NCKAP1, NCLN, NCS1, NCSTN, NDUFA10, NDUFA12, NDUFA13, NDUFA2, NDUFA5, NDUFA6, NDUFA7, NDUFA8, NDUFA9, NDUFAB1, NDUFAF2, NDUFAF3, NDUFAF4, NDUFB1, NDUFB10, NDUFB11, NDUFB3, NDUFB4, NDUFB6, NDUFB8, NDUFB9, NDUFC2, NDUFS1, NDUFS2, NDUFS3, NDUFS4, NDUFS5, NDUFS6, NDUFS7, NDUFS8, NDUFV1, NDUFV2, NEDD4, NELFCD, NELFE, NENF, NHERF1, NIBAN2, NIPSNAP1, NIPSNAP2, NLN, NLRX1, NME1, NMT1, NNT, NONO, NOP16, NOP56, NOP58, NOSIP, NPLOC4, NPM1, NRAS, NRBP1, NSDHL, NSF, NTPCR, NUBP1, NUCB1, NUCB2, NUCLEOLIN, NUDT1, NUFIP2, NUP50, NUP54, NUP58, NUP62, NUP93, NUTF2, OCIAD1, OGA, OGDH, OGFR, OGT, OLA1, OPA1, OSBP, OSBPL11, OSBPL8, OSBPL9, OSGEP, OXA1L, P3H1, P4HA1, P4HA2, P4HB, PA2G4, PABPC1, PACSIN2, PACSIN3, PAF1, PAFAH1B1, PAFAH1B2, PAFAH1B3, PAICS, PAK1, PAK2, PALLD, PAM16, PARG, PARK7, PARP1, PCBP1, PCBP2, PCYOX1, PCYOX1L, PDAP1, PDCD10, PDCD2L, PDCD6, PDCD6IP, PDIA3, PDIA5, PDIA6, PDLIM5, PDS5A, PDXDC1, PDXP, PELP1, PES1, PEX11B, PEX14, PEX19, PFKL, PFKM, PFKP, PFN1, PGAM1, PGAM5, PGK1, PGRMC1, PGRMC2, PHB1, PHB2, PHKB, PHPT1, PIGK, PIGS, PIP4K2A, PITPNB, PKN2, PLCG1, PLEC, PLEKHA5, PLIN3, PLOD1, PLOD2, PLOD3, PLP2, PLRG1, PLS3, PMPCA, PMPCB, PMVK, PNN, PNPT1, PODXL, PODXL2, POFUT1, POGLUT3, POLD1, POLDIP2, POLR3A, PPIA, PPIB, PPIC, PPIF, PPIH, PPM1A, PPM1G, PPOX, PPP1CA, PPP1CB, PPP1CC, PPP1R12A, PPP1R14C, PPP2CA, PPP2R1A, PPP3CA, PPP5C, PPP6R3, PPT1, PRAF2, PRC1, PRCP, PRDX5, PRDX6, PREB, PREP, PRIM1, PRKACA, PRKAR2A, PRKAR2B, PRKCA, PRKCD, PRKCSH, PRKDC, PRKRA, PRPF19, PRPF40A, PRPF6, PRPF8, PRRC2A, PRRC2C, PSAP, PSMA4, PSMB2, PSMC1, PSMC2, PSMC3, PSMC4, PSMC5, PSMC6, PSMD1, PSMD11, PSMD12, PSMD13, PSMD2, PSMD3, PSMD7, PSME2, PSME3, PSMF1, PTBP1, PTCD3, PTGES2, PTGFRN, PTPN1, PTPN23, PTRH2, PTTG1IP, PYGB, QPCTL, QSOX2, QTRT1, QTRT2, RAB10, RAB11A, RAB11FIP1, RAB14, RAB18, RAB1A, RAB1B, RAB21, RAB23, RAB2A, RAB32, RAB35, RAB3GAP1, RAB3GAP2, RAB4A, RAB5A, RAB5B, RAB5C, RAB6A, RAB7A, RAB8A, RAB8B, RAB9A, RABEP1, RAC1, RAC3, RACGAP1, RAD23A, RAD50, RALA, RAN, RANBP2, RANBP9, RANGAP1, RAP1A, RAP2B, RARS1, RBMX, RCC1, RCC2, RDH11, RDH13, RDX, RECQL, REEP5, REPS1, REXO2, RHEB, RHOA, RHOC, RHOG, RHOT1, RHOT2, RIC8A, RILPL1, RMDN3, RNASET2, RNF114, RNPEP, ROCK2, RP2, RPIA, RPL10, RPL10A, RPL11, RPL12, RPL13, RPL13A, RPL14, RPL15, RPL18, RPL18A, RPL19, RPL21, RPL23, RPL24, RPL26, RPL27, RPL27A, RPL28, RPL29, RPL30, RPL31, RPL32, RPL35, RPL35A, RPL36, RPL36A, RPL36AL, RPL4, RPL5, RPL6, RPL7, RPL7A, RPL8, RPL9, RPLP0, RPLP2, RPN1, RPN2, RPS10, RPS11, RPS12, RPS13, RPS14, RPS15, RPS15A, RPS16, RPS17, RPS18, RPS19, RPS2, RPS20, RPS23, RPS24, RPS26, RPS27A, RPS28, RPS29, RPS3, RPS4X, RPS5, RPS6, RPS6KB1, RPS7, RPS8, RPS9, RPSA, RPTOR, RRBP1, RRP12, RSL1D1, RTCB, RTN3, RTN4, RUVBL1, RUVBL2, S100A10, S100A13, SACM1L, SAMHD1, SAMM50, SAR1B, SBF1, SCAMP1, SCAMP3, SCARB2, SCCPDH, SCFD1, SCO1, SCP2, SCRIB, SCRN1, SCYL1, SDF2L1, SDHA, SDHB, SEC13, SEC16A, SEC22B, SEC23A, SEC23B, SEC24A, SEC24B, SEC24C, SEC31A, SEC61A1, SEC61B, SEC61G, SEC63, SELENBP1, SEPHS1, SEPTIN2, SEPTIN8, SERBP1, SERPINB6, SERPINH1, SFXN1, SGTA, SGTB, SH3BGRL2, SH3GL1, SH3GLB1, SH3GLB2, SHMT2, SIRT5, SLC16A1, SLC1A5, SLC25A1, SLC25A10, SLC25A11, SLC25A12, SLC25A13, SLC25A19, SLC25A22, SLC25A24, SLC25A3, SLC25A4, SLC25A5, SLC25A6, SLC35A4, SLC3A2, SLC44A2, SMARCA4, SMIM11, SNAP23, SNAPIN, SNCA, SND1, SNRNP200, SNX12, SNX2, SNX27, SNX3, SNX4, SNX5, SNX6, SNX9, SOD1, SORD, SPAG9, SPART, SPCS2, SPTAN1, SPTBN1, SPTBN2, SRC, SRGAP2, SRI, SRPK1, SRPRA, SRPRB, SSR1, SSR3, SSR4, STAM, STAU1, STIM1, STK24, STK26, STK39, STMN1, STOML2, STRN, STT3A, STT3B, STX12, STX16, STX3, STX7, STX8, STXBP1, STXBP2, SUCLG2, SUMO1, SURF4, SYAP1, SYMPK, SYNCRIP, SYNJ2BP, TAB1, TACC3, TAMM41, TBC1D10B, TBC1D13, TBCD, TBL2, TDP1, TECR, TES, TFG, TFRC, THOP1, TIGAR, TIMM10, TIMM13, TIMM17B, TIMM44, TIMM50, TIMM8A, TIMM8B, TIMM9, TIMMDC1, TJP1, TKT, TLN1, TM9SF3, TM9SF4, TMCO1, TMED10, TMED4, TMED5, TMED7, TMEM109, TMEM11, TMEM160, TMEM165, TMEM256, TMEM33, TMEM43, TMEM65, TMTC3, TMX1, TNC, TNFRSF10B, TNPO3, TOM1, TOMM20, TOMM22, TOMM34, TOMM40, TOMM5, TOMM70, TOR1AIP1, TPBG, TPM1, TPM4, TPP1, TPR, TRA2B, TRAF2, TRAP1, TRAPPC3, TRAPPC4, TRIAP1, TRIP6, TSLIG3B, TSPAN3, TSPAN6, TTC1, TUBB, TUBGCP2, TUBGCP3, TUFM, TWF1, TXLNA, TXLNG, TYMS, UAP1, UBA52, UBE2C, UBL4A, UBQLN1, UBQLN2, UBQLN4, UBR4, UBR5, UCHL1, UFL1, UQCC2, UQCRB, UQCRC1, UQCRC2, UQCRFS1, UQCRH, UQCRQ, USO1, USP14, USP19, USP9X, UTRN, VAC14, VAMP3, VAMP7, VAPA, VAPB, VASP, VAT1, VBP1, VCL, VCP, VDAC1, VDAC2, VDAC3, VIM, VPS13C, VPS25, VPS26A, VPS29, VPS35, VPS45, VPS4A, VPS4B, VTA1, VTI1B, WARS2, WASF2, WASHC2A, WASHC5, WASL, WBP11, WDR1, WDR11, WNK1, WRNIP1, XPO1, XRCC5, XRCC6, XRN1, XRN2, YBX1, YME1L1, YRDC, YWHAB, YWHAE, YWHAG, YWHAH, YWHAQ, ZMPSTE24, ZW10, ZYX

Column: 44320_2024_37_MOESM5_ESM.xlsx-SNCA-KO_Monomer-genes
Genes (64): ADGRL3, AGK, AGRN, ANXA5, BCL11A, CALM1, CANX, CCT2, CELSR2, CNOT1, CPLX2, CPNE3, CPSF7, DDX6, EEF1A1, FARSB, FLNC, GGCT, GLOD4, GNPAT, GTF3C3, HCCS, ILF3, INPP5J, ITGA2, KRT1, MAP1B, MTCL3, NDUFA13, OXA1L, PABPC1, PACS1, PAF1, PCBP1, PDCL, PEBP1, PIN1, POLR2A, POLR2J, PRDX1, RABEP1, RAE1, RBM14, RBM8A, RPA1, RPL3, RPS27A, SAR1A, SEC13, SEPTIN3, SMC3, SNRPB, SPTAN1, SYNJ1, TRAP1, TRMT10C, VCP, VIM, VPS52, WDR33, YWHAB, YWHAZ, ZFAND6, ZYX

Column: 44320_2024_37_MOESM5_ESM.xlsx-SNCA-KO_Monomer-all_genes
Genes (63): ADGRL3, AGK, AGRN, ANXA5, BCL11A, CANX, CCT2, CELSR2, CNOT1, CPLX2, CPNE3, CPSF7, DDX6, EEF1A1, FARSB, FLNC, GGCT, GLOD4, GNPAT, GTF3C3, HCCS, ILF3, INPP5J, ITGA2, KRT1, MAP1B, MTCL3, NDUFA13, OXA1L, PABPC1, PACS1, PAF1, PCBP1, PDCL, PEBP1, PIN1, POLR2A, POLR2J, PRDX1, RABEP1, RAE1, RBM14, RBM8A, RPA1, RPL3, RPS27A, SAR1A, SEC13, SEPTIN3, SMC3, SNRPB, SPTAN1, SYNJ1, TRAP1, TRMT10C, VCP, VIM, VPS52, WDR33, YWHAB, YWHAZ, ZFAND6, ZYX

Column: 44320_2024_37_MOESM5_ESM.xlsx-SNCA-KO_Fibrils-genes
Genes (225): AACS, ABCD3, ABCE1, ACO1, ACO2, ADD2, ADH5, ADK, AFDN, AFG2A, AK2, AK3, AKR1C1, AKR7A2, ANP32B, ASNS, ATG7, ATP5PB, CALR, CAND1, CANX, CAPN1, CARS1, CCT2, CCT3, CCT6A, CCT8, CFL1, CHMP1A, CHMP3, CNOT9, COMT, CTNNBL1, CYRIA, CZIB, DAG1, DCTN1, DDB1, DHX15, DNAJA2, DNAJC13, DNAJC7, DNMT1, DPYSL5, DYNC1H1, DYNLL1, EEF1A1, EFTUD2, EIF1AX, EIF3L, EIF3M, EIF4G2, EIF4H, ELP3, ENAH, EPB41L1, EPB41L3, FARSB, FASN, FDXR, FKBP1A, FKBP5, FKBP9, FLII, FLNB, FN3K, GAPDH, GARS1, GCN1, GGH, GLS, GLUD1, GNB2, GOLGA2, GOLGA3, GPR107, GSN, H1-10, HDLBP, HECTD4, HMGCS1, HNRNPM, HNRNPU, HNRNPUL2, HSP90AA1, HSP90AB1, HSPA1A, HSPA8, HSPD1, IDH2, IGF2BP1, IQGAP2, ISOC1, ITSN1, KDM1A, KHDRBS1, KHSRP, KIF1A, KPNA4, KPNA5, KRT18, KTN1, LMNB2, LONP1, LRP1, MACF1, MAP2, MAP2K2, MAP4, MARK3, MARS1, MMUT, MRTO4, MTAP, MYL6B, NARS2, NCAM1, NDUFB5, NDUFS1, NDUFV2, NENF, NES, NRP2, NUBPL, NUDCD2, OLA1, OPA1, PAF1, PANX1, PARP2, PCBD1, PCID2, PEBP1, PEPD, PFAS, PFKM, PGAM5, PGK1, PIN1, PLXNB2, POGLUT1, PPA1, PPM1G, PPP1R12A, PPP3CA, PPP5C, PPP6R3, PRDX2, PREP, PRKCB, PRPF39, PRPS1, PSMD7, PSPC1, PTPA, PYGB, RAB14, RAB3A, RAD50, RALB, RBM12, RBM39, RBM8A, RCHY1, RCOR2, RDH13, RMND1, ROCK1, RPS27A, RPS3, RSL1D1, SACS, SAE1, SARS1, SARS2, SCAF4, SCAF8, SCFD1, SEC13, SEC31A, SEPTIN11, SF3B2, SFRP1, SHTN1, SIN3A, SMC2, SMC3, SMU1, SNRNP200, SNX2, SOD2, SPTAN1, SPTBN2, SRRM2, SRSF6, SUCLG2, SUGP2, SUMF2, SYNE2, TARS1, TBCD, TBCE, TCOF1, THRAP3, TIMM50, TM9SF2, TMPO, TNC, TPM4, TSLIG3A, TSNAX, TUBA1A, TUBB4B, TUBGCP2, UBE2O, UBR5, UMPS, UQCRFS1, VAMP3, VARS1, VPS52, WDR12, XRCC6, YWHAB, ZRANB2

Column: 44320_2024_37_MOESM5_ESM.xlsx-SNCA-KO_Fibrils-all_genes
Genes (224): AACS, ABCD3, ABCE1, ACO1, ACO2, ADD2, ADH5, ADK, AFDN, AFG2A, AK2, AK3, AKR1C1, AKR7A2, ANP32B, ASNS, ATG7, ATP5PB, CALR, CAND1, CANX, CAPN1, CARS1, CCT2, CCT3, CCT6A, CCT8, CFL1, CHMP1A, CHMP3, CNOT9, COMT, CTNNBL1, CYRIA, CZIB, DAG1, DCTN1, DDB1, DHX15, DNAJA2, DNAJC13, DNAJC7, DNMT1, DPYSL5, DYNC1H1, DYNLL1, EEF1A1, EFTUD2, EIF1AX, EIF3L, EIF3M, EIF4G2, EIF4H, ELP3, ENAH, EPB41L1, EPB41L3, FARSB, FASN, FDXR, FKBP1A, FKBP5, FKBP9, FLII, FLNB, FN3K, GAPDH, GARS1, GCN1, GGH, GLS, GLUD1, GNB2, GOLGA2, GOLGA3, GPR107, GSN, H1-10, HDLBP, HECTD4, HMGCS1, HNRNPM, HNRNPU, HNRNPUL2, HSP90AA1, HSP90AB1, HSPA8, HSPD1, IDH2, IGF2BP1, IQGAP2, ISOC1, ITSN1, KDM1A, KHDRBS1, KHSRP, KIF1A, KPNA4, KPNA5, KRT18, KTN1, LMNB2, LONP1, LRP1, MACF1, MAP2, MAP2K2, MAP4, MARK3, MARS1, MMUT, MRTO4, MTAP, MYL6B, NARS2, NCAM1, NDUFB5, NDUFS1, NDUFV2, NENF, NES, NRP2, NUBPL, NUDCD2, OLA1, OPA1, PAF1, PANX1, PARP2, PCBD1, PCID2, PEBP1, PEPD, PFAS, PFKM, PGAM5, PGK1, PIN1, PLXNB2, POGLUT1, PPA1, PPM1G, PPP1R12A, PPP3CA, PPP5C, PPP6R3, PRDX2, PREP, PRKCB, PRPF39, PRPS1, PSMD7, PSPC1, PTPA, PYGB, RAB14, RAB3A, RAD50, RALB, RBM12, RBM39, RBM8A, RCHY1, RCOR2, RDH13, RMND1, ROCK1, RPS27A, RPS3, RSL1D1, SACS, SAE1, SARS1, SARS2, SCAF4, SCAF8, SCFD1, SEC13, SEC31A, SEPTIN11, SF3B2, SFRP1, SHTN1, SIN3A, SMC2, SMC3, SMU1, SNRNP200, SNX2, SOD2, SPTAN1, SPTBN2, SRRM2, SRSF6, SUCLG2, SUGP2, SUMF2, SYNE2, TARS1, TBCD, TBCE, TCOF1, THRAP3, TIMM50, TM9SF2, TMPO, TNC, TPM4, TSLIG3A, TSNAX, TUBA1A, TUBB4B, TUBGCP2, UBE2O, UBR5, UMPS, UQCRFS1, VAMP3, VARS1, VPS52, WDR12, XRCC6, YWHAB, ZRANB2

Column: 44320_2024_37_MOESM5_ESM.xlsx-Specificity-genes
Genes (275): AACS, ABCD3, ABCE1, ACO1, ACO2, ADD2, ADGRL3, ADH5, ADK, AFDN, AFG2A, AGK, AGRN, AK2, AK3, AKR1C1, AKR7A2, ANP32B, ANXA5, ASNS, ATG7, ATP5PB, BCL11A, CALM1, CALR, CAND1, CANX, CAPN1, CARS1, CCT2, CCT3, CCT6A, CCT8, CELSR2, CFL1, CHMP1A, CHMP3, CNOT1, CNOT9, COMT, CPLX2, CPNE3, CPSF7, CTNNBL1, CYRIA, CZIB, DAG1, DCTN1, DDB1, DDX6, DHX15, DNAJA2, DNAJC13, DNAJC7, DNMT1, DPYSL5, DYNC1H1, DYNLL1, EEF1A1, EFTUD2, EIF1AX, EIF3L, EIF3M, EIF4G2, EIF4H, ELP3, ENAH, EPB41L1, EPB41L3, FARSB, FASN, FDXR, FKBP1A, FKBP5, FKBP9, FLII, FLNB, FLNC, FN3K, GAPDH, GARS1, GCN1, GGCT, GGH, GLOD4, GLS, GLUD1, GNB2, GNPAT, GOLGA2, GOLGA3, GPR107, GSN, GTF3C3, H1-10, HCCS, HDLBP, HECTD4, HMGCS1, HNRNPM, HNRNPU, HNRNPUL2, HSP90AA1, HSP90AB1, HSPA1A, HSPA8, HSPD1, IDH2, IGF2BP1, ILF3, INPP5J, IQGAP2, ISOC1, ITGA2, ITSN1, KDM1A, KHDRBS1, KHSRP, KIF1A, KPNA4, KPNA5, KRT1, KRT18, KTN1, LMNB2, LONP1, LRP1, MACF1, MAP1B, MAP2, MAP2K2, MAP4, MARK3, MARS1, MMUT, MRTO4, MTAP, MTCL3, MYL6B, NARS2, NCAM1, NDUFA13, NDUFB5, NDUFS1, NDUFV2, NENF, NES, NRP2, NUBPL, NUDCD2, OLA1, OPA1, OXA1L, PABPC1, PACS1, PAF1, PANX1, PARP2, PCBD1, PCBP1, PCID2, PDCL, PEBP1, PEPD, PFAS, PFKM, PGAM5, PGK1, PIN1, PLXNB2, POGLUT1, POLR2A, POLR2J, PPA1, PPM1G, PPP1R12A, PPP3CA, PPP5C, PPP6R3, PRDX1, PRDX2, PREP, PRKCB, PRPF39, PRPS1, PSMD7, PSPC1, PTPA, PYGB, RAB14, RAB3A, RABEP1, RAD50, RAE1, RALB, RBM12, RBM14, RBM39, RBM8A, RCHY1, RCOR2, RDH13, RMND1, ROCK1, RPA1, RPL3, RPS27A, RPS3, RSL1D1, SACS, SAE1, SAR1A, SARS1, SARS2, SCAF4, SCAF8, SCFD1, SEC13, SEC31A, SEPTIN11, SEPTIN3, SF3B2, SFRP1, SHTN1, SIN3A, SMC2, SMC3, SMU1, SNRNP200, SNRPB, SNX2, SOD2, SPTAN1, SPTBN2, SRRM2, SRSF6, SUCLG2, SUGP2, SUMF2, SYNE2, SYNJ1, TARS1, TBCD, TBCE, TCOF1, THRAP3, TIMM50, TM9SF2, TMPO, TNC, TPM4, TRAP1, TRMT10C, TSLIG3A, TSNAX, TUBA1A, TUBB4B, TUBGCP2, UBE2O, UBR5, UMPS, UQCRFS1, VAMP3, VARS1, VCP, VIM, VPS52, WDR12, WDR33, XRCC6, YWHAB, YWHAZ, ZFAND6, ZRANB2, ZYX

Column: 44320_2024_37_MOESM5_ESM.xlsx-LiP_and_Ultracentrifugation-genes; 44320_2024_37_MOESM5_ESM.xlsx-LiP_and_Ultracentrifugation-all_genes
Genes (62): ANP32B, ATP5PB, CALR, CFL1, CNOT9, DDB1, DYNLL1, EIF3L, EIF3M, ELP3, ENAH, EPB41L3, FKBP1A, GAPDH, GCN1, H1-10, HECTD4, HMGCS1, HNRNPM, HNRNPU, HSP90AA1, HSP90AB1, HSPD1, ISOC1, KHDRBS1, MAP2, MAP2K2, MAP4, NARS2, NCAM1, NDUFB5, NES, PAF1, PEBP1, PGK1, PPP1R12A, PRDX2, PRPF39, PTPA, RDH13, RPS27A, SACS, SAE1, SEC13, SEC31A, SOD2, SRRM2, SRSF6, SUGP2, SUMF2, TCOF1, TIMM50, TM9SF2, TMPO, TNC, TPM4, TSNAX, TUBGCP2, UBE2O, UBR5, YWHAB, ZRANB2
